Paper: PMC11609622
Gene lists read by software from the paper's tables and supplementary files (Rummagene). Names were converted to human gene symbols, whatever the organism studied; row order is not kept.

Column: cd-24-0046_supplementary_table_s3_suppst3.xlsx-Supplementary_Table_3-Module_1
Genes (183): ADAMTS20, ADAMTS9, ADGRB3, ANTXR2, APOLD1, ARHGEF28, ASPM, ATAD2, ATP5MC2, BAZ1A, BCL11A, BIRC5, BNC2, BRIP1, BTF3, CADPS2, CALN1, CCDC200, CCNB1, CDH12, CENPE, CENPF, CENPK, CENPP, CEP128, CEP44, CHAF1A, CIP2A, CKS1B, CKS2, CLIC4, CLMP, CLYBL, COL11A1, CPED1, CPNE7, CTAG2, CTHRC1, DDR2, DEPDC1B, DIAPH2, DIAPH3, DTL, ECT2, EEF1B2, EMILIN1, EZH2, FANCA, FANCI, FBLN1, FIGN, GLDC, GPM6A, GRM5, GTSE1, H1-10, H2AC25, HELLS, HMGB2, IGF2BP1, IGF2BP3, IGFBP2, IMPDH2, INSM2, KCNH7, KCNH8, KCNJ6, KIF11, KIF14, KIF15, KIF18B, KIF20B, KIF4A, KNL1, LRRN1, MAD2L1, MARCHF1, MARCKSL1, MED12L, MELK, MIS18BP1, MKI67, MMS22L, MYCN, NACA, NCAPG, NETO1, NPM1, NPW, NR2F1, NR6A1, NUF2, OLFM3, PARPBP, PDE4B, PDZRN3, PEX5L, PHB2, PHF21B, PLPPR5, POTEM, PPM1L, PRR16, PRRX2, PRSS12, PTCHD4, PTGFR, PTPRK, RACK1, RAD51B, RARB, RFC3, ROBO1, ROR1, RPL10A, RPL12, RPL13, RPL14, RPL19, RPL22L1, RPL24, RPL26, RPL27A, RPL29, RPL35A, RPL36A, RPL5, RPL7, RPS10, RPS11, RPS12, RPS13, RPS15, RPS15A, RPS16, RPS18, RPS20, RPS24, RPS25, RPS26, RPS27, RPS28, RPS29, RPS5, RPS6, RPS8, RRM2, SCLT1, SEMA3A, SEMA5A, SERBP1, SGCZ, SHC3, SIPA1L1, SKA2, SLC16A10, SLC25A6, SLC35F1, SMC4, SPATS2L, SPC25, SYNE2, SYNPO2, SYTL4, TDRD12, TEX15, TLE1, TMTC2, TNS3, TOP2A, TOX, TPX2, TRPS1, TSPO, TWIST1, UBA52, UBE2C, UBE2T, VCAN, WDHD1, XKR9, ZFHX4, ZNF804A

Column: cd-24-0046_supplementary_table_s3_suppst3.xlsx-Supplementary_Table_3-Module_2
Genes (86): ABCA5, ABTB2, ACVR1, ALPK3, AMPD3, ANO4, ARFGEF3, ARHGAP44, ASIC2, ATF3, ATG9B, ATP2B4, ATP8A2, BACH2, BCL2L11, BCL6, CAMK2A, CD163L1, CD44, CD55, CDK15, CLSTN2, COL18A1, CPEB1, CPQ, CSMD2, DYNC1I1, EBF1, EFCAB13, ELL2, ENOSF1, EPB41L3, EPB41L4A, ETS2, FOCAD, GPC5, HAP1, HECW2, HYDIN, IGSF21, ILDR2, ITGA3, KCNQ1, KHDRBS3, KIAA0319, KLF6, KLHL29, KLRD1, MAP2K5, ME1, MICAL2, MSN, MYH9, MYO1D, NAV3, NDRG1, NDRG4, NRG1, NTRK1, OXR1, PALM2AKAP2, PDE4D, PDE4DIP, PHACTR2, PLEKHG1, PMP22, PPP2R2C, RCAN2, RHBDL3, RUNX1, RYR3, SAMD12, SCPEP1, SFXN5, SH3D19, SLC41A2, SMAD1, SNRPN, SNX29, SOX6, SPATA6L, STK33, SYT9, TRIM5, UPP1, ZBTB38

Column: cd-24-0046_supplementary_table_s3_suppst3.xlsx-Supplementary_Table_3-Module_3
Genes (72): ABR, ACE, ARC, ARHGAP10, BAIAP2, BMP7, CACNB2, CAMKK1, CELF5, CLMN, CPLX1, CRY1, CTNNAL1, DLGAP2, EGR1, EIF2AK3, EML6, EPB41L4B, FAM135B, FOS, FOSL2, GCH1, HMCN2, HOMER1, HRH1, HS6ST2, HS6ST3, IGF2BP2, IQSEC3, KCNH5, KCNK9, KLF13, LMNA, LMTK1, LONRF2, LPIN1, LYN, MAPK4, MTCL1, NARS2, NEURL1, NLGN4Y, NR4A1, NXN, OLFM2, PCGF5, PDE3A, PDLIM3, PTCHD1, RPS4Y1, SAMD4A, SEPTIN9, SFMBT2, SLC18A2, SLC7A5, SPSB4, SV2C, SYP, SYT2, TDRP, TFEB, TPST1, USP36, USP9Y, UTRN, UTY, VAV2, XYLT1, ZNF331, ZNF516, ZNF536, ZNRF3

Column: cd-24-0046_supplementary_table_s3_suppst3.xlsx-Supplementary_Table_3-Module_4
Genes (79): ADAMTS19, ADAMTSL3, ADARB2, ADRA1A, AMMECR1, ANKRD30BL, ARHGAP42, ARPP21, ATP2B2, CEP112, CHRM2, CNTN5, CSMD1, CUX2, DDX1, DHFR, ERBB4, FGF12, FREM1, FSTL4, GABRB1, GFRA2, GMDS, GPC3, GRIA1, GRIK4, GRIN1, HDAC9, HFM1, ITPR1, ITPR2, KCNAB1, KHDRBS2, KIRREL3, KLHDC8A, LAYN, LGI2, LRRC4C, LY6H, MAOA, MARCHF11, MSR1, MYO18B, NIPAL2, NKAIN2, NRG3, PCDH11X, PCDH11Y, PCDH15, PDE7B, PLCE1, PLCXD3, PLD5, PLXDC2, PNOC, PRKG1, PTPRG, RAB3C, RBFOX3, RPS6KA2, SCN3B, SGCD, SLC22A15, SLC5A7, SLC9A9, SLCO5A1, SNTG1, SSTR2, ST6GAL1, ST6GALNAC3, STARD13, SYN2, SYNE1, TAC3, TAFA1, TENM4, TMEM108, TRANK1, UNC5D
